Paper: PMC5215313
Gene lists read by software from the paper's tables and supplementary files (Rummagene). Names were converted to human gene symbols, whatever the organism studied; row order is not kept.

Column: Table_1.xlsx-QS-21_upregulated-GeneSymbol
Caption: Click here for additional data file
Genes (72): ADORA2A ARID5B BAMBI BCL11A BHLHE40 CCL20 CCL4 CCRL2 CD44 CDC42EP3 CHST7 CSF1 CSF2 CXCL1 CXCL2 CXCL3 CXCL8 CXCR4 DDIT4 DUSP1 DUSP10 DUSP2 EDN1 EGR1 EGR3 ETS2 G0S2 GADD45A GADD45B GADD45G GEM GPR183 HBEGF HCAR3 HILPDA IER3 IL10 IL12B IL1A IL1B IL6 INHBA JAG1 KANK1 MAP3K8 MT1F MT1X NEDD9 NR4A2 NR4A3 PDE4B PLK3 PMAIP1 PPP1R15A PTGS2 PTX3 RASGRP1 RCAN1 RGS1 RGS2 RHOB RND3 SLAMF1 SOD2 STX11 TNF TNFAIP3 TNFAIP6 TNFSF9 VCAM1 VEGFA ZBTB10

Column: Table_1.xlsx-QS-21_downregulated-GeneSymbol
Caption: Click here for additional data file
Genes (37): ANKRD11 DYRK2 FRAT2 FYB1 FZD2 HHEX IFI44 IQGAP1 IRAG2 KTN1 MED18 MRTFA MRTFB MTF2 MYCL NKTR NLK OTULINL PTPRC RALBP1 SCAF11 SEC14L1 SKP2 SMARCC1 SOBP SON SYT1 TAL1 TOP1 TPR TXNIP UBXN7 USP1 VCAN ZNF107 ZNF148 ZNF652
